Paper: PMC11775175
Source: Rummagene, which extracts columns of genes from supplementary tables. Genes are given as human symbols even where the study used another organism, and not in the table's order.

Column: 41467_2025_56447_MOESM4_ESM.xls-Table_S1-Unnamed_6
Genes (983): ABCA1 ABCC4 ABCD3 ABHD12 ACADM ACSS3 ACTC1 ACTG1 ACVR2A ADAM18 ADAM19 ADAM9 ADAMTS19 ADGRB3 ADGRL3 ADM AFF1 AFF3 AHNAK AK3 AKAP9 AKT3 ALCAM ALKBH7 ALPK2 AMOTL2 ANK3 ANKRD1 ANLN ANOS1 ANPEP ANXA2 ANXA4 ANXA5 AOPEP AP1S2 AP2S1 APBB2 APOA1 APOC1 APOE ARF1 ARF4 ARHGAP11A ARHGAP12 ARHGAP18 ARHGAP21 ARHGAP24 ARHGAP26 ARHGAP28 ARHGAP42 ARHGAP6 ARHGEF39 ARL6IP5 ARPC3 ASCC3 ASPM ASTN2 ATAD2 ATG12 ATP11A ATP11B ATP1B1 ATP1B3 ATP2B4 ATRNL1 AURKA AURKB AUTS2 B4GALT6 BARD1 BAZ2B BCAS3 BCAT1 BCLAF1 BEND7 BICC1 BMP2 BMPER BMPR2 BNC2 BPNT2 BRCA1 BRCA2 BRI3 BRI3BP BRINP1 BRIP1 BSCL2 BST2 BTBD9 BTF3 BTG2 BUB1 BUB1B C1orf21 C1orf52 CACHD1 CACNA1A CACNA2D1 CACNB2 CADM1 CADM2 CADPS CADPS2 CALD1 CALM1 CALM2 CALU CAMK2D CAPG CARMIL1 CBLB CCBE1 CCDC28B CCDC88A CCDC90B CCK CCN1 CCN2 CCNA2 CCNB1 CCNB2 CCND1 CCND2 CD200 CD59 CD63 CD9 CD99 CDC20 CDC42BPA CDC45 CDC6 CDCA2 CDCA3 CDCA5 CDCA8 CDH10 CDH11 CDH12 CDH13 CDH2 CDK1 CDK14 CDK2AP1 CEMIP2 CENPA CENPC CENPE CENPF CENPK CENPN CENPO CENPP CENPU CENPV CENPW CENPX CEP128 CEP170 CEP192 CEP85L CERS2 CERS6 CGA CHAF1A CHCHD10 CHEK1 CHEK2 CHRD CHST11 CIP2A CIT CKAP2 CKAP4 CKAP5 CKS1B CKS2 CLDN11 CLDN3 CLIC1 CLSPN CLTA CLVS2 CMTM8 CNN1 COBL COBLL1 COG5 COL11A1 COL1A1 COL4A5 COL6A3 COL9A2 COLEC12 COMMD6 COP1 COPA COPZ1 COTL1 COX16 COX6B2 COX7B CPNE8 CPVL CRABP1 CRABP2 CRB3 CREB3L1 CREB5 CSE1L CSN1S1 CTBP2 CTNNA2 CTNND2 CTPS1 CUTA CXCL12 CXCR4 CXXC5 CYP1B1 CYP27A1 CYSTM1 DAB1 DACH1 DACH2 DBF4 DCTPP1 DDHD1 DDIT4 DDR1 DDT DDX46 DENND2C DEPDC1 DEPDC1B DHX9 DIAPH2 DIAPH3 DIPK2A DLGAP5 DLK1 DMD DNAI3 DNAJC15 DNMT1 DOCK5 DPPA4 DPYSL2 DRAP1 DSCC1 DSP DTL DTYMK DUSP5 DYNC1I2 DYNLL1 E2F7 EBPL ECT2 EDIL3 EFHD1 EFNA5 EFNB1 EHHADH EIF2AK3 EIF3F EIF4A2 ELL2 EMP3 EPB41L3 EPCAM EPHA4 EPHA7 EPSTI1 ERCC6L ERH ERRFI1 ESCO2 ESR2 ESRRG ETV6 EVA1B EXO1 EXOC6 EXOC6B EXT1 EYA1 EZH2 F2RL1 F3 FABP3 FABP7 FAM107B FANCI FANCL FBLIM1 FBLN2 FBN2 FBXL7 FBXO5 FCGR2A FDX1 FERMT2 FGD4 FGD6 FGF12 FGF17 FIGN FIRRM FKBP10 FLNB FLT1 FMN1 FMNL2 FN1 FOXA2 FOXH1 FRAS1 FRY FRZB FST FSTL1 FTH1 FTL FUT8 FXR1 FXYD5 FZD2 GABARAPL1 GADD45A GAL3ST1 GALNT17 GAMT GATA3 GATA4 GCLC GCNT2 GDF1 GEN1 GHR GINS1 GINS2 GLI3 GLIS1 GLMN GLS GMDS GMNN GNAI1 GNAS GNG10 GNG11 GOLGA5 GPC3 GPX8 GRB14 GRB7 GREB1L GRHL2 GRIK2 GRM8 GSTA4 GSTM3 GSTM4 GSTM5 GTF2A2 GTSE1 GULP1 GYPC H1-4 H2AZ1 H2AZ2 HACD1 HAND1 HAPLN1 HAT1 HCFC1R1 HECW2 HELLS HERC4 HEY1 HHEX HHIP HMCN1 HMGA2 HMGB1 HMGB2 HMGN1 HMGN3 HMMR HMOX1 HMOX2 HMX1 HNF1B HNF4A HNRNPAB HNRNPD HNRNPR HPF1 HS6ST2 HSD17B4 HSP90AA1 HSP90AB1 HSPA5 HSPA8 HSPB1 HUWE1 ID3 IFT25 IGF1R IGFBP2 IGFBP4 IGFBP5 IGSF21 IGSF3 IHH IMMP2L IRX3 ITGB3BP ITPR1 JARID2 JDP2 JPT1 JUP KALRN KANK1 KAZN KCND2 KCNMA1 KCNT2 KCTD8 KDELR1 KDELR2 KDELR3 KDM6A KDM6B KDSR KIF11 KIF15 KIF16B KIF20B KIF21A KIF22 KIF23 KIF4A KIFC1 KIT KITLG KLF6 KLHL14 KNTC1 KPNA2 KRT19 KYNU LAMA1 LAMB1 LAPTM4A LAPTM4B LARGE1 LBH LBR LDB2 LEF1 LGALS3 LGI2 LGR4 LHFPL6 LHX1 LIFR LIG1 LIN28B LITAF LIX1 LMNB1 LPGAT1 LPP LRP1B LRRIQ1 LSAMP LSM3 LSM4 LSM6 LTBP1 LY6E LYPD6 MACF1 MACROD2 MACROH2A1 MAD2L1 MAGED1 MAGI1 MAGI2 MAGI3 MALT1 MAML3 MAP1B MAP2K2 MAP3K20 MAP4 MAP7 MAST4 MB MBOAT2 MCM10 MCM2 MCM3 MCM4 MCM6 MCM7 MCMBP MCOLN3 MDGA2 MEIS3 MEST MFGE8 MGME1 MIS18BP1 MKI67 MLLT3 MMP2 MMS22L MN1 MNS1 MPP7 MPPED2 MRPL17 MRPS26 MSH2 MSN MSX1 MSX2 MT-CYB MT-ND6 MT1X MTCL1 MTSS1 MXI1 MYBL2 MYC MYEF2 MYL7 MYL9 MYLIP MYO16 MYOF MZT1 NASP NCAM1 NCAM2 NCAPG NCAPG2 NCAPH NDC80 NDRG1 NEBL NECTIN3 NELL1 NEO1 NFIA NHERF1 NHS NLGN1 NLK NMD3 NPC2 NPPB NR2F2 NR3C2 NRCAM NRXN1 NRXN3 NSD2 NSMCE4A NTF3 NTNG1 NUCKS1 NUF2 NXPH2 OAT OIP5 OPCML ORC6 OSBPL10 OSBPL3 OSTC OSTM1 P3H2 P4HA1 PA2G4 PACSIN1 PALLD PALS1 PAMR1 PAPPA PAPSS1 PARD3B PARP8 PARPBP PARVB PBX1 PCDH7 PCDHGA4 PCLAF PCNA PCOLCE2 PDCD4 PDCD5 PDE1C PDE3A PDE5A PDGFRA PDK1 PDLIM2 PDLIM3 PDP1 PDZK1 PELI2 PFKP PGF PGRMC1 PHACTR2 PHF14 PHF21A PHF5A PHLDB2 PIMREG PJA2 PKIG PLCB1 PLCB4 PLCXD3 PLK1 PLK2 PLS3 PLXDC2 PMS1 PNRC1 PODXL POLA1 POLD3 POLQ POLR2H PON2 POT1 PPIB PPIF PPM1G PPM1L PPP1CB PPP1R9A PPP3CA PRAG1 PRC1 PRCD PREX2 PRIM2 PRKAG2 PRKCA PRKCB PRKD1 PRKDC PRRG1 PRTG PSAP PSD3 PSIP1 PSMB2 PTCH1 PTGER3 PTGES3 PTGR1 PTK7 PTMA PTPMT1 PTPN13 PTPN14 PTPRD PTPRG PTPRZ1 PTTG1 RAB11FIP1 RABAC1 RABGAP1L RACGAP1 RAD51 RAD51AP1 RANBP1 RANBP17 RAPGEF5 RARRES2 RBBP4 RBBP7 RBFOX1 RBM47 RBP1 RBPMS RCAN2 RCN1 RDX RELL1 REXO2 RFC3 RFC4 RFX7 RGS10 RGS2 RGS7 RHEB RHNO1 RHOBTB3 RIF1 RIMBP2 RIOK2 RNASEH2A RNASEH2B RND3 RNF175 RNF217 RNF7 RNMT ROBO2 ROR1 ROR2 RPA2 RPL10 RPL22L1 RPLP0 RPS6KA2 RPS6KA5 RPSA RRAS RRM2 RSU1 RTKN2 RTN4 RTTN RUNDC3B RUNX1T1 RYR2 S100A10 S100A16 S100A6 SAE1 SALL1 SAMD3 SAMD4A SAT2 SCG5 SDC4 SDK1 SEC23A SEC24D SEC31A SELENOM SELENOT SEMA3C SEMA3E SEMA5A SEMA6A SEPTIN11 SEPTIN6 SERF2 SERINC3 SERP1 SERPINB6 SERPINE2 SERPINH1 SESN3 SETD7 SFRP2 SGO1 SGO2 SGPP1 SH3BGRL SH3BGRL3 SH3GL3 SH3KBP1 SHISA2 SHTN1 SIPA1L2 SKIL SLBP SLC16A2 SLC19A2 SLC20A1 SLC24A2 SLC25A3 SLC25A37 SLC29A1 SLC2A1 SLC35F3 SLC36A4 SLC39A7 SLC39A8 SLC40A1 SLC44A5 SLC7A11 SLC7A8 SLC9A9 SLF1 SLIT2 SLIT3 SMAGP SMC1A SMC2 SMC3 SMC4 SMCHD1 SMDT1 SMIM14 SMS SNAI1 SNAI2 SNCG SNRPB SNRPD1 SNRPF SNRPG SNRPN SNX24 SOBP SOCS2 SORCS3 SOX17 SOX5 SPAG16 SPATS2L SPC25 SPOCK3 SPP1 SPSB4 SPTSSA SRI SRSF10 SRSF2 SRSF7 SSB SSBP2 SSBP3 SSBP4 SSR3 SSRP1 ST3GAL6 ST6GALNAC3 ST8SIA1 STIL STMN1 STOX2 STT3B SUPT16H SUSD4 SUZ12 SYNDIG1 SYNE1 SYNE2 SYPL1 SYT1 TACC3 TAGLN TAGLN2 TANC1 TAOK3 TAX1BP3 TBCA TBX20 TBX3 TCF4 TCF7L2 TEAD1 TENM4 TERF1 TET1 TFDP1 TFPI TGFBR3 TGIF1 THBS1 TIAM1 TIMP1 TIMP3 TIPIN TJP1 TK1 TLL1 TM9SF3 TMBIM1 TMEM132C TMEM135 TMEM14A TMEM263 TMEM35B TMEM45A TMEM50B TMEM88 TMOD3 TMPO TMSB4X TMTC2 TNFRSF12A TNIK TNNC1 TOMM20 TOMM5 TOP2A TOX TPD52L1 TPM1 TPM2 TPM3 TPX2 TRA2B TRIM24 TRIP13 TRPM3 TRPS1 TSC22D1 TSC22D3 TSPAN14 TTC28 TTK TTR TTYH1 TUBA1A TUBA1C TUBB2B TUBB3 TUBB4B TUSC3 TUT4 TWSG1 TXNIP TXNL4A TYMS UBA2 UBE2C UBE2H UBE2Q2 UBE2S UBE2T UCHL1 UCP2 UHRF1 UNC5B UNC5C UNC5D UNG USP1 UST UTRN VCAN VDAC2 VEPH1 VIM VPS13B VRK1 VSNL1 WAC WDHD1 WFDC2 WLS WWC2 XIRP2 XKR6 XRCC5 YPEL5 YTHDC1 ZC2HC1A ZEB2 ZFP36 ZFP36L1 ZIC3 ZMYND8 ZNF385D ZNF423 ZNF521 ZNF608 ZNF638 ZSWIM5 ZSWIM6 ZWINT ZYX
